Paper: PMC9383691
Source: Rummagene, which extracts columns of genes from supplementary tables. Genes are given as human symbols even where the study used another organism, and not in the table's order.

Column: 42003_2022_3789_MOESM5_ESM.xlsx-Human-Gene
Caption: as previously described15. Q-PCR reactions were conducted in triplicate using gene-specific primers (Supplementary Data **2**)  Supplementary Data 2
Genes (18): TNF, PKLR, FTH1, GLS, PKM, FTL, GLS2, GLUL, G6PD, SLC2A1, SLC2A2, LDHA, ACE2, HK2, LDHB, PFKL, IL6, TMPRSS2
